Paper: PMC6119763
Source: Rummagene, which extracts columns of genes from supplementary tables. Genes are given as human symbols even where the study used another organism, and not in the table's order.

Column: main.nxml--Xenopus_tropicalis
Caption: ADAMTS1ADAMTS4ADAMTS5ADAMTS8ADAMTS15ADAMTS9ADAMTS20VCAN
Genes (19): ADAMTS17, ADAMTS1, ADAMTS16, ADAMTS8, ADAMTS19, ADAMTS15, ADAMTS20, ADAMTS12, ADAMTS4, ADAMTS5, ADAMTS2, ADAMTS9, ADAMTS13, ADAMTS14, ADAMTS6, ADAMTS18, ADAMTS7, ADAMTS3, ADAMTS10

Column: main.nxml--Xenopus_laevis
Caption: ADAMTS1ADAMTS4ADAMTS5ADAMTS8ADAMTS15ADAMTS9ADAMTS20VCAN
Genes (8): VCAN, ADAMTS5, ADAMTS15, ADAMTS4, ADAMTS1, ADAMTS9, ADAMTS8, ADAMTS20
